Gene lists read by software from the paper's tables and supplementary files (Rummagene). Names were converted to human gene symbols, whatever the organism studied; row order is not kept.

Genes (13): BTK, SALL4, JAK3, BLM, BLOC1S6, ATM, WAS, NFKB1, ADA, STAT3, PIK3CD, IL2RG, ADA2
Column: PAI-33-0-s001.docx-0-Genetics
Caption: early employment of anti‐SARS‐CoV‐2 treatments with antiviral drugs and MAbs in these patients (Table **S1**)  TableS1  Click here for additional data file

Paper: PMC9538295
